Source: Rummagene, which extracts columns of genes from supplementary tables. Genes are given as human symbols even where the study used another organism, and not in the table's order.

Genes (8): BECN1, CEACAM5, FTL, GPX4, JAK2, MAP1LC3B, NCOA4, STAT6
Column: YRER_A_2444755_SM2761.docx-1-Name

Paper: PMC11758806
